Source: Rummagene, which extracts columns of genes from supplementary tables. Genes are given as human symbols even where the study used another organism, and not in the table's order.

Genes (23): CCL5, CCR7, CD2, CD22, CD3E, CD68, CD79A, CD79B, CIITA, FCGR3A, FCGR3B, FUT4, IL10, IRF4, IRF5, KIR2DL1, KIR2DL3, KIR3DL1, MS4A4A, MT-CO2, NCR3, STIM1, VSIG4
Column: medscimonit-26-e923531.nxml--Description
Caption: FGL2 was positively correlated with most immune marker sets in the GEPIA database0CD8BGZMB1.40E-14HLA-DQB1HLA-DRAHLA-DPA14.90E-01BDCA-1BDCA-4BDCA-2Th1T-betSTAT4IFN-γTNF-αTh21.10E-01STAT6TfhCD200ICOSTh17IL17AIL1AIL1BCCL20TregCCR8

Genes (16): CCL20, CCR8, CD200, CD8B, CLEC4C, GZMB, HLA-DPA1, HLA-DQB1, HLA-DRA, ICOS, IL17A, IL1A, IL1B, STAT4, STAT6, TBX21
Column: medscimonit-26-e923531.nxml--P

Paper: PMC7409386
